Paper: PMC13529521 (part 1 of 2)
Source: Rummagene, which extracts columns of genes from supplementary tables. Genes are given as human symbols even where the study used another organism, and not in the table's order.

Column: DataSheet1.pdf-0-Gene_Symbol
Genes (12): RIN1, TMPRSS11F, POGZ, FAM184A, QRICH1, ABHD3, TMOD2, CYP2J2, ZNF878, FEZ2, OR5AU1, OMG

Column: DataSheet1.pdf-1-ZNF705CP
Genes (13): ZC3H12B, SELENOM, UBE2S, DNAI4, PSMA8, ZNF660, PTCD2, MICAL3, SMCHD1, CCDC138, HPCAL4, CLCA2, CXCL13

Column: DataSheet1.pdf-4-PCOLCE-AS1
Genes (20): KCNS1, TP53TG5, CSTL1, PDCD6, CAP2, LRRC34, SPATA6, ELF5, MN1, RASSF1, OR5D14, NUDT16L1, CLCNKB, SERPINB10, TCF4, TIMM29, ZNF707, KCNH1, WDR24, CCDC191

Column: DataSheet1.pdf-5-Unnamed_3
Genes (18): FANCD2OS, EIF2B2, DPYSL5, POTEF, APCDD1L, BMX, USP17L19, S100A5, HS3ST3A1, ARMC3, FAM217B, TCP11, DUSP23, CDH20, BAG1, HADHA, SYNPR, G6PC1

Column: DataSheet1.pdf-6-Unnamed_3
Genes (21): ENOX1, SAG, CDRT15L2, GFRA3, NNMT, CST8, CREG2, KRT27, ADAMTS1, CHRM5, FIGLA, KRT6B, ADAM11, IFNA14, TAS2R38, OR1J2, VSNL1, DEFB119, KCNU1, RCC1L, NPY2R

Column: DataSheet1.pdf-7-Unnamed_3
Genes (23): TLCD3B, HPR, TRIM62, CLUL1, IBSP, CIMAP3, DDX49, BMP10, IL20, COL23A1, TSACC, NPAP1, SLC12A3, KRTAP20-3, SLC25A25, GPT2, GUCY1A2, GLI1, TRIM64B, HS3ST4, MCM2, ASB15, TMEM37

Column: DataSheet1.pdf-11-TBXA2R
Genes (20): OR4C12, GALNT8, RAPGEF2, ANKRD35, CERS4, STARD6, MYO1G, IGFL3, ACKR2, OR5M3, SPATA31F3, SPACA7, CARNS1, LCN2, RPP25, IFTAP, DPT, TXNDC2, PRAMEF2, GEMIN7

Column: DataSheet1.pdf-12-LOC339862
Genes (19): CHST14, MND1, DEFB116, PTTG1, SPRR2B, MYH15, MIA2, CNIH3, GABRA5, POMGNT1, DNTT, MYOZ1, RNF113B, SPRR2G, KRTAP5-10, ACTMAP, CELSR2, OR5T2, GJB3

Column: DataSheet1.pdf-13-MORC1
Genes (20): COBL, RFX3, LYPD1, SH3RF3, H3C2, ITIH1, ANKRD53, RSPO1, MEIS1, PDE4D, USP17L10, CPXM2, KRTAP10-10, OR10J4, EBF3, P4HA2, ATP7B, YEATS2, NMUR1, DKK2

Column: DataSheet1.pdf-14-Unnamed_3
Genes (20): DET1, CCDC15, OR13C2, TBC1D10B, SRF, C10orf90, SERPINC1, NBAS, PCDHB3, PAX2, CHCHD10, CYLC1, PHACTR3, ARHGEF10, NEBL, C1orf53, MPP2, CDC42EP3, FLOT2, MYH11

Column: DataSheet1.pdf-15-Gene_Symbol
Genes (10): NR2E3, GPR3, PCDHB6, WDR1, POGZ, CYB5D2, PDSS1, IFT74, PIP5K1C, ZDHHC3

Column: DataSheet1.pdf-16-CCDC96
Genes (20): MCF2L, DRP2, ZNF546, GCKR, ADAM18, ATG16L1, NUDT16L1, HNRNPF, NTAQ1, CCDC102B, CETN3, FAM9A, JRK, LYL1, CIMIP6, CABP4, SACK1D, PLAC1, OR10V1, FEZF1

Column: DataSheet1.pdf-17-Unnamed_3
Genes (19): KCNQ5, LRRD1, SIGLEC11, CETP, APIP, ZNF676, PDZD2, MMAB, KIF1A, ZNF114, SNX18, C9, RIN1, ST8SIA3, EXTL3, DNAJC24, CGN, FOSB, NUP133

Column: DataSheet1.pdf-18-CCDC70
Genes (19): KRTAP4-2, PCDHB10, SPACA7, MPP2, NPY2R, TDRD10, PREX2, HP, KIF4B, MUC19, MAPK11, TSPY2, LBX2, PNMA8A, GABRA1, PSKH2, GFRA3, EVX2, S100A7

Column: DataSheet1.pdf-19-Unnamed_3
Genes (18): POLE, OR5T2, CLDN10, KIF15, ATP11A, NPAP1, ARHGAP23, ITSN1, CIMAP3, ESPNL, KATNAL2, ARMC3, DENND2A, TAS2R7, DSPP, TMEM17, IMPG1, DPYSL5

Column: DataSheet1.pdf-21-Unnamed_3
Genes (6): SHROOM3, KRTAP20-3, IGSF3, CLIP3, CYP4A22, CYP4F11

Column: DataSheet1.pdf-22-Unnamed_3
Genes (19): DYNLT4, PRAMEF2, KRTAP10-3, CHCHD10, C10orf90, OSR2, MYL7, RNF133, KCNU1, MELK, TUBA4B, ACKR4, HMGXB3, SLC2A12, OR8B12, PRAMEF19, KRTAP1-5, ANKRD53, DLK1

Column: DataSheet1.pdf-25-Gene_Symbol
Genes (17): GALNT9, PCDHB6, GOLGA6B, DISP2, DHX35, AP1M2, OR8D2, GAS6, PI15, DDX51, AGR3, RBFOX1, FEZF1, ATP11A, DUX4, GPX3, CYB561

Column: DataSheet1.pdf-27-NEURL2
Genes (16): PPM1J, FOXC2, NTN5, ASB4, SLC9A4, C4orf36, OR5AU1, DNAH11, USP17L8, SCGB2A2, FAM222A, DEFB1, CNMD, MISO1, PCBD2, PSG11

Column: DataSheet1.pdf-28-CRYBA4
Genes (19): MYLK4, CDH4, PGM5, SCG3, TADA2B, OR5AS1, OR52A1, ARFGAP3, CRYBG2, MSS51, PRB3, HOXB6, GPR137C, BPI, SLC35F4, JRK, DYNAP, FIGLA, TEAD2

Column: DataSheet1.pdf-30-KMT5A
Genes (14): KATNAL2, C16orf86, TPRG1, GPR33, LRCH4, TRIM64B, SWT1, ARHGAP29, PRKACG, CYP4F3, DDIT4L, OR8G1, ATP11A, UNC50

Column: DataSheet1.pdf-31-Unnamed_3
Genes (17): DEFB104B, C1orf53, LMO3, TMIGD1, ISLR, GYPA, C1QL1, COBL, EPHA3, FLRT3, OR4D1, ANKRD34C, SLC5A4, C1orf105, PDPN, DRC7, SERTAD4

Column: DataSheet1.pdf-32-ZNF285
Genes (19): ACKR2, MRPS15, MORC1, HCN3, DAXX, SUN3, OR5T2, TUBGCP3, GARIN5A, TTC29, DKK2, CATSPERH, OR2C1, FBXO27, SIL1, PLCD1, SPTBN4, BAG1, HMGXB3

Column: DataSheet1.pdf-37-METTL1
Genes (21): IL2RG, RCAN2, BHLHE40, CES4A, BPGM, PRDX1, IL32, ZNF267, APOL1, LYRM4, RNF144A, GBP4, POLA1, STAT1, FSD1L, KNL1, UQCC2, IL1R1, HDAC4, PRIM2, TXN

Column: DataSheet1.pdf-38-MDFIC
Genes (20): HDAC7, UPP1, IL2RA, ZBTB8B, KAT2B, CREM, BPGM, GTF3C3, PPIL1, CEACAM5, TNFSF8, HSPE1, HYOU1, CYP2J2, SLC39A14, NQO1, BCL2L14, LTA, ZNF891, FBLN5

Column: DataSheet1.pdf-44-CPOX
Genes (17): HOXB6, MXRA5, LRIT2, BYSL, LENG9, MICOS13, ENO1, HPGD, PPP2CB, ACSS2, SEC61B, KCNQ5, MYO1G, CRELD2, FEN1, LPIN2, SOX30

Column: DataSheet1.pdf-45-Unnamed_3
Genes (18): PUS1, GNPTAB, B4GALT5, CCT5, SHANK3, MMD, BACH2, SACK1D, PRDX6, MANF, SPATA1, DTL, DNAH5, PHTF2, C19orf67, PFAS, PAICS, PRMT1

Column: DataSheet1.pdf-47-Unnamed_3
Genes (24): B4GALT6, IPO4, PCGF5, DCPS, MRPL14, DMP1, COMMD7, CIAO2B, FERRY3, BSPH1, DYNC1I1, LYSMD4, SCFD1, HNRNPF, FOXD2, IER5, RPS6KA1, PFKP, PLA2G12B, TRMT10A, THOC6, PANX1, FSIP2, CFAP100

Column: DataSheet1.pdf-48-Unnamed_3
Genes (11): XRN2, SURF4, ZNF511, CDH4, POLD2, PURA, PSMC1, SRPX, FBXW8, SLC8A3, BCL2L1

Column: DataSheet1.pdf-49-DCTPP1
Genes (20): C19orf12, RGL3, ARK2N, PITPNM2, SAMD8, TMSB10, SF3B2, CLVS2, ELP4, PEBP1, BAIAP2L1, PPA2, PHTF1, PPP1R14B, CCP110, EIF3I, PARPBP, KPNA2, MED27, OR5D14

Column: DataSheet1.pdf-50-Unnamed_3
Genes (21): OCEL1, PRDM1, C1QL1, WFDC5, GALNT8, PDE4D, ITPR3, SPMIP11, TMIGD1, GUK1, GPT2, OR6V1, ABCA12, CDH7, OR1J2, GPR171, ZNF133, SH3TC2, AGGF1, VDAC1, ACKR2

Column: DataSheet1.pdf-51-Unnamed_3
Genes (17): ZPLD1, COL4A6, LUM, CYP2A7, CDH20, TTLL8, S100A7, KRTAP5-5, OR52A1, KCNK17, MINDY1, DCST1, ALK, BHMT, RBM15B, GOLGA6L1, NOL4

Column: DataSheet1.pdf-53-GHR
Genes (17): OR4S2, PTPRS, PRDM5, SEPTIN1, SBK2, SLC26A3, ASB15, DENND2B, SLC8B1, TAS2R7, CLUL1, CT55, CRYBG2, SPRR4, CATSPERH, TRIM64B, GPR156

Column: DataSheet1.pdf-54-Unnamed_3
Genes (20): SLITRK4, TAGLN3, OR8B8, ITGA5, TMEM44, CKMT1A, CCDC137, CR2, ADPRHL1, VIL1, RFX4, MAMDC4, KDM8, KIF18B, CAMK2A, KRT17, ASCL5, UNC5B, VPS26B, KRTAP20-4

Column: DataSheet1.pdf-56-COL24A1
Genes (13): NANOS1, DEFB119, TPRG1, PACS1, MCM2, OR5H1, EYA2, TGFBR3L, DUS3L, HPR, C1orf53, SLC2A7, NOXRED1

Column: DataSheet1.pdf-57-Unnamed_3
Genes (23): ITGA8, MND1, GDAP1L1, USP2, NMUR1, KLRG2, IRAG1, OR2C1, TSSK3, DPT, OSR2, SLC30A8, GAGE12G, ZBED11, PRLHR, LINGO3, LBX2, WHRN, IGF2BP1, ANK1, TSPO2, ACACB, SLC26A8

Column: DataSheet1.pdf-58-PLA2G2D
Genes (19): COL4A1, ENPP3, SLC7A14, TRAPPC4, TMEM163, INPP5D, COBL, DNALI1, TUBA4B, PRLH, SNX32, SPACA9, FBXL2, TSACC, MMRN1, TXNDC2, BSCL2, PRSS35, SIPA1

Column: DataSheet1.pdf-59-TXNRD3NB
Genes (20): FAM163A, PPP1R42, KLK3, TK1, CLASRP, USP17L10, TSC22D1, GDPD3, OR8G1, CDC42, TCEAL5, PTPRQ, RNF133, TXNRD3, MORC1, DRC7, SEMA6D, ZNF646, VIPR1, DYNC2LI1

Column: DataSheet1.pdf-61-Unnamed_3
Genes (20): ARHGEF10, PAX2, OTOR, SNED1, SPRR2G, SPON1, LTBP3, ENDOG, TTLL6, GPA33, MECOM, OR13C4, GLB1L2, ALPK2, TTC6, ARPP21, CACNA1I, C1QTNF6, NOG, SIRT3

Column: DataSheet1.pdf-64-Unnamed_0
Genes (10): PIM1, GPD2, CEACAM1, CES4A, PPIL1, TRAFD1, RCN1, IRF4, HPGD, RALB

Column: DataSheet1.pdf-64-IL22
Genes (20): CES4A, BCL2L1, PPIL1, PIM1, TMEM200A, RCN1, RCAN2, CDK6, CEACAM1, TRAFD1, CCR8, PDCD5, ZNF267, RALB, LEMD1, GPD2, CD274, IRF4, HPGD, APOL1

Column: DataSheet1.pdf-79-MTHFD2
Genes (8): STAT1, GNG4, SURF4, PSMD14, QRICH1, TNFSF8, WRN, PRAMEF25

Column: DataSheet1.pdf-79-Unnamed_0
Genes (17): QRICH1, NCR3, FLT3LG, MTHFD2, BYSL, RPIA, MYO1G, STAT1, GNG4, PRAMEF25, BPGM, RNF157, IL17A, WRN, GBP4, IL1R1, SURF4

Column: DataSheet1.pdf-86-Unnamed_0
Genes (8): PDIA6, CMTM6, PITPNB, LARP7, B3GALT6, SNRPC, KCNK5, PIGV

Column: DataSheet1.pdf-86-HYOU1
Genes (17): SNRPC, CXCL13, GCH1, PITPNB, XBP1, B3GALT6, KNL1, DRP2, KCNK5, PDIA6, ADAM19, PIGV, IL32, TOP2A, GPR3, NUDCD1, UBD

Column: DataSheet1.pdf-100-OR11H12
Genes (9): BHLHE40, HYOU1, OR5D14, PPP4R4, MANF, PDSS1, ALDH3A1, SLC27A2, DNAJB11

Column: DataSheet1.pdf-100-Unnamed_0
Genes (20): HYOU1, BHLHE40, UBL4B, LYRM4, SOCS1, ZBED8, BMP2, ENO1, OR11H12, MANF, APOL6, APOL2, PDSS1, SNX10, SLC27A2, DNAJB11, TXN, ALDH3A1, DUX4, PPP4R4

Column: DataSheet1.pdf-110-CDKL2
Genes (8): NECAB2, PAICS, HYOU1, GNPTAB, HADHA, AP3M2, ARK2N, NDUFA9

Column: DataSheet1.pdf-110-Unnamed_0
Genes (17): CD109, PAICS, NDUFA9, CDKL2, SEC61B, HYOU1, CASP7, AP3M2, ARK2N, NECAB2, SEC61A1, SCFD1, GPR171, PARPBP, GNPTAB, MCOLN3, FBXO2

Column: DataSheet1.pdf-120-MDFIC
Genes (9): NAA15, TNFRSF4, TANK, PPP2CB, TCF4, CRB1, GABRP, SURF4, ZNF546

Column: DataSheet1.pdf-120-Unnamed_0
Genes (19): PRDX1, CRB1, TCF4, TNFRSF4, MDFIC, CDKL5, ESRP1, TANK, NEUROG1, GABRP, STRA6, POU3F4, SURF4, ITGA4, ZNF546, NAA15, ACOT1, PPP2CB, GET4

Column: DataSheet1.pdf-133-KIR2DL4
Genes (6): SEC23A, RAP2A, GTF3C6, KCNJ11, UQCC4, PRDM1

Column: DataSheet1.pdf-133-Unnamed_0
Genes (20): PSMB8, DIAPH3, UQCC4, KRT5, AURKA, WDR4, KCNJ11, IKBIP, MYF6, GTF3C6, MISO1, C1GALT1C1, DCPS, MXRA5, CRELD2, KIR2DL4, RAP2A, SEC23A, PRDM1, PSMB6

Column: DataSheet1.pdf-143-Unnamed_0
Genes (9): KPNA2, SLC6A18, RFLNA, LARP6, PCBD2, CAP2, LARP1B, URB2, ARFGAP3

Column: DataSheet1.pdf-143-BAIAP2L1
Genes (19): THOC6, KPNA2, RFLNA, LARP6, BMP15, COMMD7, URB2, ZNF326, ACTRT1, ARFGAP3, MTM1, MAPK12, LARP1B, SLC6A18, CAP2, PRDX6, OTUD4, CARTPT, POMP

Column: DataSheet1.pdf-150-Unnamed_0
Genes (7): CMBL, EMC7, PDHA1, PSMD7, LRIG1, TMED2, HTR3A

Column: DataSheet1.pdf-150-SPAG1
Genes (18): PDHA1, PRMT5, BRS3, EMC7, EGFR, VAMP4, FAM241A, TMED2, CACYBP, FKBP14, AGBL1, KIAA0040, C7orf25, MTCH2, FERRY3, PSMD7, TMSB10, MCL1

Column: DataSheet1.pdf-159-Unnamed_0
Genes (7): MICAL3, TADA2B, C16orf89, HYOU1, SELENOM, MANSC1, VTCN1

Column: DataSheet1.pdf-159-CDC6
Genes (10): PCGF5, OSM, PRR13, PFKP, SELENOM, IRGQ, C16orf89, VTCN1, PRAMEF20, MANSC1

Column: DataSheet1.pdf-169-SH3TC2
Genes (6): GARIN5A, GCM2, HS3ST3A1, ARID1B, VPS11, SPMIP11

Column: DataSheet1.pdf-169-Unnamed_0
Genes (12): SNX33, ARID1B, TRERF1, SH3TC2, VPS11, RYR2, DENND2D, OSBPL6, HS3ST3A1, GCM2, CEP68, GARIN5A

Column: DataSheet1.pdf-178-Unnamed_0
Genes (9): CDON, FKBP1B, AANAT, TMEM39B, DOC2A, FSHB, NECTIN1, TAS2R7, CRYGA

Column: DataSheet1.pdf-183-USP17L18_USP17L11
Genes (10): CST8, EEIG1, ASCL5, SMOC2, GABRA1, EHMT2, IQUB, PPM1E, APCDD1L, MELK

Column: DataSheet1.pdf-183-Unnamed_0
Genes (20): SPACA7, EHMT2, IQUB, HOXA4, GABRA1, PPM1E, APCDD1L, TPRG1, KDM8, USP17L11, TSSK3, ACKR2, SMOC2, FBXL20, MELK, SVOP, ASCL5, GSC, EEIG1, CST8

Column: DataSheet1.pdf-191-GALNT13
Genes (5): SLC8B1, CHST1, C12orf56, DNAJC4, OR10A3

Column: DataSheet1.pdf-191-Unnamed_3
Genes (17): SLC8B1, H4C6, GALNT13, HAUS8, AGBL4, LBX2, SPON1, OR10A3, GAB3, PRR12, C12orf56, VIL1, CHST1, GLS2, PIH1D2, DNAJC4, ITGA5

Column: DataSheet1.pdf-202-Unnamed_0
Genes (6): ZBED11, PPFIA1, PACS1, DKK3, OR4D2, RIMS2

Column: DataSheet1.pdf-202-TTC6
Genes (21): COL24A1, SGSM3, MIA2, GRM7, ZNF653, PPFIA1, DKK3, ADPRHL1, OR4D2, NUTM2F, ANGPTL5, CATSPERH, KRTAP22-2, PACS1, CORO6, ZBED11, RIMS2, SCRN2, RAD9A, DEFB119, TMEM17

Column: DataSheet1.pdf-216-PSG2
Genes (11): SPATA31F3, FAM170A, ZBTB4, SLC12A5, POTEB, OSR2, HMBS, IMPG1, OR2A25, INPP5D, TGM4

Column: DataSheet1.pdf-216-Unnamed_0
Genes (16): PSG2, CNPY1, HMBS, GJB3, FAM170A, ZBTB4, TGM4, SPATA31F3, BIRC7, OR2A25, OSR2, LYPD1, SLC12A5, BCL9L, POTEB, NUAK2

Column: DataSheet1.pdf-221-INPP5D
Genes (8): USP17L10, CREG2, MS4A5, HIVEP1, SPG11, PBXIP1, MTHFD1, MGAT4B

Column: DataSheet1.pdf-221-Unnamed_0
Genes (15): SPG11, HIVEP1, FANCD2OS, INPP5D, GOLGA6C, MTHFD1, MYLK3, MS4A5, MRPL24, CIDEB, USP17L10, S100A14, MGAT4B, HDAC5, CCNE2

Column: DataSheet1.pdf-233-SEMA6C
Genes (5): ARPP21, INPP5D, CACNA1I, GCHFR, USP17L2

Column: DataSheet1.pdf-233-Unnamed_0
Genes (17): MORC1, CACNA1I, ZFP36L2, ARPP21, ACACB, TSC22D1, GCHFR, DYNLT4, ACER1, SEMA6C, USP17L2, CA13, FRK, PDPN, FBXO27, GRAMD1C, INPP5D

Column: DataSheet1.pdf-245-CNNM3
Genes (6): OR5AK2, OR5T2, LETM2, OR8B12, OR52I1, THSD4

Column: DataSheet1.pdf-245-Unnamed_0
Genes (18): CYB561D2, H4C2, FKBP6, DUSP8, GRAMD1A, OR5AK2, OR5T2, KPTN, TSPO2, ATXN7L1, OR52I1, OR8B12, LETM2, CNNM3, THSD4, MPP2, PCDHB1, TCP11

Column: DataSheet1.pdf-256-GNAQ_skeyplorbu
Genes (9): SIPA1, C1orf105, CDK5R1, BSCL2, C1QTNF6, DUSP16, DUS3L, CR1, YEATS2

Column: DataSheet1.pdf-256-Unnamed_0
Genes (17): OGN, C1orf105, CDK5R1, YEATS2, MFAP5, CCDC15, BSCL2, ANKRD53, C1QTNF6, SIPA1, DUS3L, TMC7, PGAP1, DUSP16, CR1, EPYC, CIMAP3

Column: DataSheet1.pdf-264-Unnamed_0
Genes (8): PEX5L, INTS1, CR1L, FLOT2, LTBP3, C10orf90, VPS11, MAVS

Column: DataSheet1.pdf-264-DPT
Genes (13): CEP126, EFCAB11, PEX5L, FLOT2, PYGO2, SLFN14, SPANXN5, C10orf90, LTBP3, IRF1, OSBPL7, INTS1, MAVS

Column: DataSheet1.pdf-277-PIGV
Genes (8): ZNF546, KAT2B, CAP2, ELP4, KCNQ5, KCNK7, PRIM2, MCF2L

Column: DataSheet1.pdf-277-Unnamed_0
Genes (20): H4C16, MCF2L, ZNF93, CSRP2, PAIP2B, AKAP14, ELP4, RHD, KCNQ5, KLK4, ZNF546, CAP2, PIGV, TFEC, PRIM2, OMD, LGALSL, SOX30, KAT2B, KCNK7

Column: DataSheet1.pdf-289-ANKRD20A1
Genes (5): CRADD, CRK, ABO, SELENOM, SULF2

Column: DataSheet1.pdf-289-Unnamed_0
Genes (16): SELENOM, IMPACT, LPA, CRADD, CYB5D2, SULF2, SCFD1, CNTNAP5, ANKRD20A1, GPX3, CRK, SUGCT, ABO, NCBP1, CCDC138, SIK1

Column: DataSheet1.pdf-296-FAM101A
Genes (7): SNRPD3, CMBL, PAPPA, MMP24, HMBS, LRIG1, CABYR

Column: DataSheet1.pdf-296-Unnamed_0
Genes (15): SNRPD3, ZNF500, RFLNA, DET1, CDH4, LRP2BP, LCN10, HMBS, NKX2-1, CDKL5, REPIN1, TSPY2, CMBL, CABYR, PRDX6

Column: DataSheet1.pdf-304-Unnamed_0
Genes (7): PCBD2, CSPG5, PDILT, NTRK3, HTR2C, TASOR2, RSPH10B2

Column: DataSheet1.pdf-304-ZNF677
Genes (18): PDILT, THAP9, USP12, SUGP1, NTRK3, DYNC1I1, RSPH10B2, AJAP1, PPA2, MUC5B, RIPPLY1, GET4, PWWP2B, ZNF493, PCBD2, HTR2C, FGF17, TPM1

Column: DataSheet1.pdf-314-SLC12A1
Genes (5): OR6S1, FAM167A, PRAMEF9, INPP5D, TGM4

Column: DataSheet1.pdf-314-Unnamed_0
Genes (16): LUM, LCE6A, ADAM11, PCDHB10, DNAI3, PRDM5, INPP5D, PRAMEF9, TGM4, SLC12A1, OXER1, OR6S1, CLUL1, FBXO38, MSI1, OTOS

Column: DataSheet1.pdf-327-Unnamed_0
Genes (5): INF2, TYW2, ZNF501, OR1J2, OR2F1

Column: DataSheet1.pdf-327-ARSF
Genes (17): OR2F1, TYW2, SPTBN2, AQP12A, TRIM49C, PRAP1, FRMD5, INF2, POTEB, OSBPL6, NANOS2, SFN, NPY2R, HDAC3, COL24A1, PIH1D2, OR1J2

Column: DataSheet1.pdf-333-Unnamed_0
Genes (5): CYP4F3, TAFA1, HS3ST4, PRKACG, OR6V1

Column: DataSheet1.pdf-333-ASB15
Genes (19): OR6V1, ACKR2, CDC25C, CDH20, SMIM23, COMP, CYP4F3, C11orf87, EPHA3, TAFA1, H1-7, STXBP5L, KATNAL2, CIMAP3, PRKACG, CRYGA, HS3ST4, TMEM191B, DOC2A

Column: DataSheet1.pdf-339-ADAMTS13
Genes (8): ZP1, SLC7A9, GARIN5A, SPATA31F3, PAGE2, BUB1B, GPT2, CYP2C19

Column: DataSheet1.pdf-339-Unnamed_0
Genes (20): GPM6B, PAGE2, SELENOP, SLC7A9, CNTNAP3B, C10orf90, CT55, DEFB119, GPT2, ADAMTS13, KEL, WDR49, TMEM74, ZP1, ACTRT3, SPATA31F3, CYP2C19, GLI1, BUB1B, GARIN5A

Column: DataSheet1.pdf-351-ZNF660
Genes (6): ABCA12, OR2J1, ASCL5, CMTM5, NHS, KCNK10

Column: DataSheet1.pdf-351-Unnamed_0
Genes (19): PDZRN3, ASCL5, ESX1, TICAM1, PRKG2, CEP164, MYH15, ABCA12, S100A14, TSPO2, NLRP10, DSPP, ZNF660, TXNRD3, OR2J1, NHS, KRTAP4-3, EVX2, KCNK10

Column: DataSheet1.pdf-359-OR9A2
Genes (6): SLC49A3, FAM78B, HMBS, RERG, CHTF8, OR1K1

Column: DataSheet1.pdf-359-Unnamed_0
Genes (20): PAH, FAM78B, ZAR1L, DCDC1, BRME1, CHTF8, OR9A2, GRIK1, OR1K1, FKBP6, FDXR, LVRN, SLC49A3, RERG, HMBS, MORC1, MAGEA9, KPRP, TMEM44, TRIM43

Column: DataSheet1.pdf-371-PRTFDC1
Genes (7): OR4S2, SEMA6D, SAG, ARPP21, GALNT8, IGDCC3, ENPEP

Column: DataSheet1.pdf-371-Unnamed_0
Genes (17): ENPEP, LURAP1L, OR4S2, ARPP21, PRTFDC1, SALL2, DRC7, ITGA10, SEMA6D, INAVA, GALNT8, LAMC2, IGDCC3, TM4SF4, SAG, NUDT22, PIF1

Column: DataSheet1.pdf-377-HHAT
Genes (7): SNAPC4, KCNT2, GABRR2, SCRIB, CDC42, MS4A4E, GDAP1L1

Column: DataSheet1.pdf-377-Unnamed_0
Genes (19): HHAT, MND1, UMODL1, CREG2, KCNT2, SAG, VSNL1, SNAPC4, GPR143, ZFTA, DEFB116, LAMB4, LARGE1, GABRR2, MPP2, SCRIB, LYPD1, MS4A4E, GDAP1L1

Column: DataSheet1.pdf-384-ISLR
Genes (6): GREM1, USP17L2, OR5M3, BCL2L14, RFX4, MAS1L

Column: DataSheet1.pdf-384-Unnamed_0
Genes (21): DLK1, DKK2, DPT, PHACTR3, IBSP, PRAMEF18, RFX4, SPINK9, SIPA1, BCL2L14, OR5M3, FANCI, ISLR, CLASRP, USP17L2, HLX, PRLH, ITGA7, MIEF2, GREM1, FANCD2OS

Column: DataSheet1.pdf-393-MS4A5
Genes (5): USP17L10, OR5T2, NALF1, OR5A2, DYNLT4

Column: DataSheet1.pdf-393-Unnamed_0
Genes (20): DYNLT4, PCDHB3, PRLHR, OR5A2, AKAP4, MS4A5, NALF1, IGSF3, KRT20, USP17L10, SHANK1, OR5T2, ZNF572, ITIH1, C6orf15, CLEC4G, CPN1, KRTAP20-3, SPRR2G, TCP11

Column: DataSheet1.pdf-408-SLC25A25
Genes (7): SOX5, WNT5B, YEATS2, ZNF646, ARHGEF10, JAZF1, THSD4

Column: DataSheet1.pdf-408-Unnamed_0
Genes (7): CPXM2, BCAR3, THSD4, WNT5B, SLC25A25, H1-6, TTC6

Column: DataSheet1.pdf-410-Gene_Symbol
Genes (18): IL2RA, RGS1, CISH, PCED1B, TNFRSF9, IDO1, GBP5, BCL2, CEACAM1, IRF4, CXCL9, IFNG, ELOVL6, IL17F, FOXP3, WARS1, SOCS2, TNF

Column: DataSheet1.pdf-414-CD109
Genes (20): ZNF462, SEC61B, LPIN2, DRG2, GPR171, SNRPC, MRPS27, NUDCD1, HJURP, CCT5, HYOU1, PARPBP, SPAG16, CRELD2, ZC2HC1A, TAP2, PSMA3, FSD1L, SLC35F2, KHDC1

Column: DataSheet1.pdf-415-IRG1
Genes (20): TASOR2, INPP4B, APOL6, KCNH4, MCF2L, PSMD14, C2orf81, CDH17, ENO1, OR10V1, PSME1, PRDX1, DIAPH3, HYOU1, OIP5, ZNF71, PSMD8, PCDHB6, FADS3, CFAP298

Column: DataSheet1.pdf-416-NSDHL
Genes (20): TMEM200A, POMP, EIF3I, RAP2A, DAZ3, ANKRD30A, MANSC1, ZDHHC3, MDFIC, LGALSL, UBE2N, PRDM1, FEZF1, ATP6V1D, C1GALT1C1, MXRA5, SLC6A11, AGPS, SERPINH1, SEC61A1

Column: DataSheet1.pdf-417-Unnamed_2
Genes (19): TFG, DNAH5, NDUFA9, RNF157, VDAC1, DCPS, SURF4, EIF2A, MAN1A1, UTP11, ZNF324B, TANK, ZDHHC22, SAA1, AP3M2, CES4A, PRPH, TCF4, APOL2

Column: DataSheet1.pdf-418-DOCK10
Genes (6): SFRP2, KIAA0408, PMCH, VAMP4, SPINK5, SMPD3

Column: DataSheet1.pdf-419-Unnamed_3
Genes (18): PPP2CB, PLA2G12B, KCTD15, TAP1, GNPTAB, PMVK, CNTNAP5, COX7B, CIAO2B, PSMB3, MANF, PLIN5, OR1E1, TRIM60, TMSB10, RIN1, MON1A, ARK2N

Column: DataSheet1.pdf-420-Unnamed_3
Genes (22): APIP, MRPL16, TAB2, BPGM, LPA, NDEL1, ITGA4, ROPN1L, SURF4, CSRP2, POLR2K, NDUFV2, TOMM22, ZNF280C, ZNF546, MAK16, C19orf12, ADGRG3, PAPPA, SZRD1, BYSL, NCBP1

Column: DataSheet1.pdf-421-SH3TC2
Genes (25): NLRP10, TRIT1, CCDC137, THRA, PRM3, TSSK3, DRC7, CEP68, ABCA12, TRIM74, PDZD2, ERVMER34-1, NPY2R, INPP5D, RBM15B, MUC19, PDE4C, SPATA31E1, FBXL20, COL21A1, ZNF696, BHLHE40, SPACA9, IGSF3, SALL1

Column: DataSheet1.pdf-422-Unnamed_3
Genes (23): ABTB1, PLCD3, ZNHIT2, GRIA1, PLP1, ZNF660, SPACA1, COL24A1, OR52A1, SNX18, PXN, HDAC5, CNGB1, VPS37D, EEIG1, CNTNAP3B, GOLGA1, DOC2A, EPYC, BIRC7, CLCNKA, CCDC121, RPS6KA1

Column: DataSheet1.pdf-424-Unnamed_3
Genes (24): ITGA5, LCN1, CABIN1, HHATL, EFCAB12, OR8I2, GRPR, LRRC38, PNMA8A, RERG, MAGEB3, TAFA1, ERMN, ANKRD53, KCNK17, WFDC5, S100A14, CNBD2, MPZ, TRIM58, CP, ZXDB, ADGRF4, SUN3

Column: DataSheet1.pdf-426-SPG11
Genes (20): FAM8A1, KDM8, MAP2K5, CEL, MPP2, TPRG1, INTS1, ANK1, TGM3, SPON1, TBC1D3, CCDC15, KRTAP22-2, PTPRN2, RPS6KA1, TTC6, PEX5L, PPIE, CIDEB, ZNF44

Column: DataSheet1.pdf-427-SIPA1
Genes (16): MFAP5, CPEB2, ANKS3, YEATS2, GPA33, OR2T29, DEPDC7, MOCOS, ACACB, PRAMEF18, C1QTNF6, ARPP21, CEP97, SNED1, ZNF777, INPP5D

Column: DataSheet1.pdf-429-Unnamed_3
Genes (20): ZNF707, DNM1, FAT4, OIP5, GDPD4, KCNJ13, POU5F1, LILRA5, AP1M2, NR2E3, HJURP, APBB2, ERVV-1, CCDC138, DUX5, GPR3, XKR9, ZNF493, RIPPLY1, LARP7

Column: DataSheet1.pdf-434-Unnamed_3
Genes (18): OR5D14, CFAP46, ZDHHC22, CLEC2L, FEZF1, PARPBP, ADAM18, DRP2, PCBD2, KCTD15, APOA5, OLFML1, ALG13, CYP4Z1, NMB, SP8, NBN, CORO2B

Column: DataSheet1.pdf-435-Unnamed_3
Genes (21): GPATCH2, DBF4B, MBL2, C6orf58, ROGDI, TM4SF5, KCNIP3, FBXO2, CT47A12, NRAP, FRMPD4, CRACDL, SCFD1, FAM9A, CCDC13, ABCD2, JRK, DSG3, HADHA, TGM5, MUC5B

Column: DataSheet1.pdf-436-ELP4
Genes (20): SPATA31C2, ETNPPL, SIX4, KNL1, PLAC1, RAD54B, COL1A1, SCAND3, FGF17, ORC6, RFPL4B, SRGAP3, LOC102724197, RRP12, BMP15, SNCB, PLA2G3, XRN2, DISP2, KCNQ5

Column: DataSheet1.pdf-437-Unnamed_3
Genes (19): POGZ, TMEM121, LARP4B, HSD3B2, BCL7C, LIN28B, SMIM10, PACSIN3, HMBS, LUM, DDX28, TGM4, ZP1, OR5T2, DEFB119, TBR1, FLNA, DRC7, PQBP1

Column: DataSheet1.pdf-440-Unnamed_3
Genes (16): VPS11, CELSR2, LBX2, GPT2, PACS1, ADAM11, USP5, FLAD1, RANGRF, TICAM1, DNLZ, XRCC3, OR11G2, PI4KB, KCNU1, SLC25A25
